Paper: PMC10076747
Gene lists read by software from the paper's tables and supplementary files (Rummagene). Names were converted to human gene symbols, whatever the organism studied; row order is not kept.

Column: fphar-14-1111601.nxml--Metabolizing_enzyme
Caption: through competition for binding to plasma proteins, changes in the activity of metabolic enzymes (**Table 1**)  Summary of drug metabolizing enzyme activity by gestational ageCYP1A1CYP1A2CYP2C9CYP2C19CYP2A6CYP2B6CYP3A4CYP2D6UGT1A4UGT2B7
Genes (10): CYP1A1, CYP1A2, CYP2A6, CYP2B6, CYP2C19, CYP2C9, CYP2D6, CYP3A4, UGT1A4, UGT2B7
